Paper: PMC6348896
Source: Rummagene, which extracts columns of genes from supplementary tables. Genes are given as human symbols even where the study used another organism, and not in the table's order.

Column: v1.xml-Table_3-Formulation_Code
Genes (11): ATP5PF F12 F8 F11 F3 F10 F2 F5 F9 MAMLD1 F7

Column: v1.xml-Table_4-Formulation; v1.xml-Table_6-Formulation_code
Genes (7): F3 F11 F9 F8 F2 F5 F7

Column: v1.xml-Table_5-Formulation_code
Genes (8): F7 F2 F9 F8 F12 ATP5PF F3 F11
